Paper: PMC11924171
Source: Rummagene, which extracts columns of genes from supplementary tables. Genes are given as human symbols even where the study used another organism, and not in the table's order.

Column: mmr-31-05-13491.nxml-Table_I-Gene
Genes (5): CCL2, GAPDH, ICAM1, IL6, SIRT1
